Paper: PMC7465400
Source: Rummagene, which extracts columns of genes from supplementary tables. Genes are given as human symbols even where the study used another organism, and not in the table's order.

Column: genes-11-00868.nxml--Gene
Caption: selected to predict the prognosis of AML: TM6SF1, ZMAT1, MANSC1, PYCARD, SLC38A1, and LRRC4 (**Table 4**)  Results of KEGG enrichment analysis of DEmRNAsHRZMAT1MANSC1TM6SF1PYCARDRAB31SLC38A1IGF2RCLEC7AUBXN11SLC8A1NRIP1LRRC4SLC9A7FGD4
Genes (15): CLEC7A, FGD4, HR, IGF2R, LRRC4, MANSC1, NRIP1, PYCARD, RAB31, SLC38A1, SLC8A1, SLC9A7, TM6SF1, UBXN11, ZMAT1
